Paper: PMC3225943
Gene lists read by software from the paper's tables and supplementary files (Rummagene). Names were converted to human gene symbols, whatever the organism studied; row order is not kept.

Column: v2.xml-Table_1-Members
Genes (26): ADAMTS1, ADAMTS10, ADAMTS12, ADAMTS13, ADAMTS16, ADAMTS20, ADAMTS5, ADAMTS6, ADAMTS7, ADAMTS8, MMP10, MMP12, MMP13, MMP14, MMP15, MMP16, MMP17, MMP2, MMP21, MMP24, MMP26, MMP27, MMP3, MMP7, MMP8, MMP9
